Gene lists read by software from the paper's tables and supplementary files (Rummagene). Names were converted to human gene symbols, whatever the organism studied; row order is not kept.

Genes (233): APBA2 MAP2 CPNE8 RNF182 CORO1C CDK6 ANGPT1 DPYSL2 KLF5 EPHB3 L3MBTL4 RGMA RCAN1 TMEM108 RRAGD SH3TC2 PCDH8 SFRP1 ZC3H12C PM20D2 NIPAL1 ACTG2 RGL1 MTHFD1L GRIN2B CACNA1A EFNA5 LMO4 AGPAT4 KIAA1549L KCNS1 TMCC2 FAM124A DCHS2 ATP2B2 ZNF462 AKAP19 TF CEP85L ALDH1A3 DMD EOGT CHRM1 CMTM7 COL9A1 SPATS2L GCNT2 PCP4L1 TNFRSF11A OR7A5 BAG2 GATA6 KCNK5 MRAS GRM6 MOB3B APLF CDC42EP1 MAPK4 GABRP SCN5A TLE4 PRKD3 MAP4K4 UCHL1 ACADL ABCA13 ARL4C SLITRK5 MRAP2 BMAL2 CAPN6 PPARA FOXL1 TMEM213 TUT4 ANKRD45 RND3 WIPF3 CDH19 PPARGC1B NCMAP PROM1 SLC6A14 MPZL2 SLC2A12 SLC5A1 BICD1 DSC2 CLCN4 CYP7B1 HIF3A PHF24 PELI1 NFIB PTGS2 SLC28A3 ZNF488 CLIP4 FOXQ1 PDE1C CHI3L1 FGF11 DNER MYO1H TRIM2 NALCN PAK3 BNC1 PRRG1 PDE9A CCDC88A LANCL3 ZNF532 WWTR1 FOXD1 CREB5 SMYD1 CNGA1 SYNM SLC25A37 TBC1D1 TCF7L2 GLS PRTFDC1 CHRNA7 TGFA PALS2 BMP2 BACE2 EDAR SLC36A1 VSNL1 SLC4A11 NWD1 MAPRE2 FAM89A QTMAN EIF5A2 OSBPL3 TUBB6 DSC3 MCF2L2 CMTM5 FAT1 FIGN COL23A1 NCK2 TMEM200C FOXC1 CLDN8 GPR3 ANKS6 GNAI1 DMRTA1 SH3PXD2B KCNC4 GABBR2 SLCO1A2 GLP1R PTGFR IL36R HR EGFR TNFRSF21 MAMLD1 STOX2 GPRC5B RPS6KA3 AMOTL1 DEUP1 CYP24A1 GPM6B DZIP1 SHC3 CALB2 CHST9 CDC14B PLAGL1 ITGA9 ADGRL2 MATN1 ATP10B ARHGEF4 ID4 LRAT GALNT13 PTCHD1 RNF217 GPRIN2 ADD2 PROX1 FGF9 CNNM1 ACSL4 SOX9 PCOLCE2 PPM1F CNKSR2 PLIN2 MID1 ENPP6 RYR3 ST3GAL6 PRKX ZIC1 GABRA5 LRIG3 PRKCA ACTBL2 ADGRF1 STARD4 RARB HEPHL1 SLC16A10 GPR156 TRPM6 NPR3 BCL11A PABPC4L NRG2 ANKH PLEKHG4B RNF144A LAMC2 FAM171A1 SMOC1 C1orf116 FZD7 CYP27C1 FBXO32 LIPG KCNH8
Column: 41419_2019_2043_MOESM6_ESM.xlsx-TNBC_green_geneModuleMembership-Information_of_genes_in_green_module
Caption: module showed the highest positive correlation with TNBC, including 236 genes (Fig. 3c, Table **S1**)  Table S1

Genes (232): ACTBL2 SH3TC2 PAK3 CHST9 RNF144A SLC4A11 RND3 MRAP2 MID1 KCNH8 ZNF462 ZNF532 NIPAL1 DCHS2 ADGRL2 PTGS2 CLCN4 HIF3A GABRA5 FOXL1 GATA6 LMO4 ID4 NFIB SLC6A14 APBA2 FOXQ1 PDE9A CHRNA7 QTMAN MYO1H EGFR WWTR1 ANKRD45 IL36R ATP2B2 SLCO1A2 RNF217 ARL4C WIPF3 CPNE8 NALCN BNC1 ANKH SLC36A1 HR CDC42EP1 PROM1 C1orf116 CREB5 PLEKHG4B PCP4L1 RCAN1 GRM6 CORO1C FIGN CALB2 ZC3H12C AKAP19 FOXD1 PTCHD1 SH3PXD2B RGMA CDH19 PELI1 PRKD3 HEPHL1 ANKS6 RGL1 TNFRSF11A PPM1F CACNA1A PRKCA KIAA1549L OSBPL3 FAM124A SLC28A3 CLIP4 GALNT13 LRIG3 CDK6 OR7A5 CNKSR2 ITGA9 ARHGEF4 PPARA COL9A1 KCNS1 ACSL4 ALDH1A3 RRAGD DEUP1 TUT4 BACE2 PROX1 CHI3L1 CLDN8 DSC2 MAPK4 GABRP ZIC1 RPS6KA3 STARD4 SOX9 SMYD1 MTHFD1L FBXO32 TLE4 RYR3 NRG2 FGF11 SLC5A1 MPZL2 LANCL3 PLAGL1 DNER SMOC1 TNFRSF21 CDC14B FAT1 DZIP1 BAG2 EOGT ADD2 FZD7 CAPN6 AGPAT4 MRAS TF GCNT2 TMCC2 GPR156 LIPG BMAL2 PDE1C TBC1D1 UCHL1 TMEM213 KCNC4 TCF7L2 RARB TMEM200C GPR3 MATN1 ACTG2 PLIN2 FAM89A L3MBTL4 TRPM6 EDAR ANGPT1 NPR3 GPRC5B SLC16A10 NCMAP CMTM5 FOXC1 MAMLD1 BCL11A CYP24A1 NCK2 FGF9 SFRP1 KCNK5 PRTFDC1 AMOTL1 BMP2 CNNM1 CNGA1 CHRM1 TRIM2 CYP27C1 LAMC2 RNF182 ENPP6 PCOLCE2 GLS TMEM108 ABCA13 MAP4K4 COL23A1 GPRIN2 MOB3B SHC3 GNAI1 ACADL TUBB6 GLP1R ST3GAL6 GRIN2B EIF5A2 PTGFR MAPRE2 SLC2A12 ZNF488 PM20D2 EPHB3 CYP7B1 DSC3 VSNL1 DPYSL2 PRRG1 EFNA5 LRAT FAM171A1 CCDC88A PCDH8 TGFA SYNM SPATS2L GPM6B PABPC4L PHF24 PRKX STOX2 NWD1 SLITRK5 APLF SCN5A DMRTA1 PPARGC1B MCF2L2 DMD SLC25A37 CEP85L ADGRF1 CMTM7 GABBR2 KLF5 MAP2 ATP10B BICD1
Column: 41419_2019_2043_MOESM6_ESM.xlsx-TNBC_green_geneModuleMembership-Unnamed_1
Caption: module showed the highest positive correlation with TNBC, including 236 genes (Fig. 3c, Table **S1**)  Table S1

Paper: PMC6813359
